Gene lists read by software from the paper's tables and supplementary files (Rummagene). Names were converted to human gene symbols, whatever the organism studied; row order is not kept.

Genes (34): AACS ACO1 ACP4 ACSS2 ALAS1 ALDH1A3 AMD1 CA5A CNDP1 CPT1A CYP2E1 CYP2F1 ENPP2 ENPP3 EPHX2 GAL3ST1 GCK GGT7 GLUD2 JMJD7-PLA2G4B MAOB MBOAT2 METTL6 MPI NMNAT1 NT5C2 PEMT PLCB2 POLR2G RPE65 SRM SULT1E1 UGT1A10 XDH
Column: CAM4-12-898-s003.xlsx-Sheet1-MPI
Caption: total of 41 KEGG metabolic pathways from the molecular signature database (MSigDB, http://www.gsea‐msigdb.org/gsea) (Table **S1**)  Table S1  Click here for additional data file

Genes (32): AHCY ALAS2 ALDH1B1 ALDH3B1 AZIN2 CA5B COX10 CPT1C CSAD CYP2E1 CYP3A5 ENPP3 GALK1 GCK GFPT2 GGT1 GLYCTK GPAM MAOA MAOB NT5C2 PAFAH1B1 PAPSS1 PCK2 PDHB PLA2G15 PLA2G6 PLCB1 POLR2G SGPP2 SRM UGT1A8
Column: CAM4-12-898-s003.xlsx-Sheet1-PMM2
Caption: total of 41 KEGG metabolic pathways from the molecular signature database (MSigDB, http://www.gsea‐msigdb.org/gsea) (Table **S1**)  Table S1  Click here for additional data file

Genes (35): ABAT ACADS ADI1 AGXT2 AKR1C4 ALDH1B1 ALDH3B2 ALOX5 BUD23 CA6 CYP2J2 ECHS1 ENPP1 ENPP3 GFPT2 GGT5 GLB1 GLUD2 GLYCTK GPD1 GSTP1 HPD IDO2 INPP1 LIPG MAOA ME3 MTHFD2 PLA2G2E PLPP3 POLR2H SULT1A4 UGT1A10 UGT1A7 UGT2B28
Column: CAM4-12-898-s003.xlsx-Sheet1-PMM1
Caption: total of 41 KEGG metabolic pathways from the molecular signature database (MSigDB, http://www.gsea‐msigdb.org/gsea) (Table **S1**)  Table S1  Click here for additional data file

Genes (33): ACADS ACP6 AHCY ALAS2 ALDH1B1 ALDH9A1 AMY2B AOX1 CA12 CPS1 CYP3A4 CYP4A11 DGKZ ENPP1 ENPP3 EPHX1 GALC GALE GALK1 GGT1 GLS2 GPD1L GRHPR GSTT2 IPMK LPCAT1 MAOB PLA2G10 POLR2E SEPHS1 SULT1A3 UGT1A6 UPB1
Column: CAM4-12-898-s003.xlsx-Sheet1-FBP2
Caption: total of 41 KEGG metabolic pathways from the molecular signature database (MSigDB, http://www.gsea‐msigdb.org/gsea) (Table **S1**)  Table S1  Click here for additional data file

Genes (36): ACADSB AGXT2 ALDH1B1 ALDH2 ALDH3A2 AOC2 ARG1 B4GALT1 BST1 CA7 CS CYP2J2 CYP3A4 CYP3A5 DGKE DNMT1 GAD1 GALE GGT1 GLS2 GSTP1 GSTT1 LPGAT1 MAOA PAPSS2 PDHA1 PDHB PLA2G2A PLA2G3 PLCD1 POLR2E POLR2F RFK SGMS2 UGT1A8 UGT2B28
Column: CAM4-12-898-s003.xlsx-Sheet1-PFKM
Caption: total of 41 KEGG metabolic pathways from the molecular signature database (MSigDB, http://www.gsea‐msigdb.org/gsea) (Table **S1**)  Table S1  Click here for additional data file

Genes (37): AANAT ABAT ACADL ACADM ACP3 AKR1B10 ARG2 BAAT CHST11 DGKD ENPP6 GAD1 GBA1 GGT1 GLUD2 GMPS GPAM GSTT2 GSTZ1 HAO1 HPD MAOA METTL6 NNT PCK1 PGM2 PLA2G4A PLCB3 PMM2 POLR2F POLR2I RDH8 SDS SEPHS2 TYR UGT1A7 UGT2B28
Column: CAM4-12-898-s003.xlsx-Sheet1-GMDS
Caption: total of 41 KEGG metabolic pathways from the molecular signature database (MSigDB, http://www.gsea‐msigdb.org/gsea) (Table **S1**)  Table S1  Click here for additional data file

Genes (37): ACAT2 ADSS2 ALAD ALDH2 ALDH3A1 AOC2 AOX1 CA2 CYP2C18 CYP3A4 DGKH DHRS3 ENPP1 FLAD1 GAD2 GLUD1 GOT2 GSTT1 HGD LALBA LPCAT4 MBOAT2 MDH2 METTL2B PDHA1 PDHA2 PGM2 PLA2G3 PLA2G5 PLCB4 POLR2J RRM2B SPHK2 SULT1A1 TRDMT1 UPP2 UXS1
Column: CAM4-12-898-s003.xlsx-Sheet1-PFKFB4
Caption: total of 41 KEGG metabolic pathways from the molecular signature database (MSigDB, http://www.gsea‐msigdb.org/gsea) (Table **S1**)  Table S1  Click here for additional data file

Genes (39): ACADM ACAT1 ADSL AKR1C3 ALDH1B1 ALDH2 AOC2 BUD23 CD38 CPS1 CYP1A2 CYP2C18 DNMT3A GATM GGT6 GLS GSTP1 GSTZ1 HEMK1 HPRT1 MBOAT1 MBOAT7 MDH1 METTL6 MIOX NEU2 PFKM PLA2G12B PLA2G4E PMM1 POLE3 SMS SULT2B1 TYR UGDH UGT1A5 UGT1A6 WARS1 XDH
Column: CAM4-12-898-s003.xlsx-Sheet1-PFKL
Caption: total of 41 KEGG metabolic pathways from the molecular signature database (MSigDB, http://www.gsea‐msigdb.org/gsea) (Table **S1**)  Table S1  Click here for additional data file

Genes (39): ACAT2 ADH1B ALDH1B1 ALDH3A1 ALOX15 AMDHD2 ASL CA3 CDA CDO1 CHAT CPOX CYP2C18 CYP4A11 DNMT3B GGT6 GK GLUD1 GSTT2 HAL IDO1 JMJD7-PLA2G4B LDHC MGAM MIOX MTHFD2L MTMR7 NT5M PDHA2 PFKL PGD PLA2G4B PLPP3 POLR2I PTGIS SDS SUOX TPI1 TYMS
Column: CAM4-12-898-s003.xlsx-Sheet1-MTMR6
Caption: total of 41 KEGG metabolic pathways from the molecular signature database (MSigDB, http://www.gsea‐msigdb.org/gsea) (Table **S1**)  Table S1  Click here for additional data file

Genes (39): ACAT1 ACAT2 ADH1C ADO ALOX12B AOC3 BLVRA BPNT1 CA4 CAT CHPT1 CKMT1A COMT CYP2D6 DGAT2 GLS GNPDA2 GSTO1 GSTT1 GUSB GYS1 HAGH HIBCH HNMT INPP5A LCMT2 LDHC LPCAT1 MCEE MGAM MTMR6 NADSYN1 NEU1 PGP PLA2G2F PLA2G4E POLR2J TXNRD1 UGDH
Column: CAM4-12-898-s003.xlsx-Sheet1-TPI1
Caption: total of 41 KEGG metabolic pathways from the molecular signature database (MSigDB, http://www.gsea‐msigdb.org/gsea) (Table **S1**)  Table S1  Click here for additional data file

Genes (39): ABAT ACADVL ACAT2 ACER2 ADH1B ADH4 AGPS AKR1C3 ALDH2 AOC3 ASL CHST13 CYP4F2 DDC FADS2 GK2 GLS2 GMDS GNMT GSTA5 GYS2 HADHA HK2 IL4I1 IMPDH1 INPP5B JMJD7-PLA2G4B MTHFD1L NME6 NUDT12 OXCT1 P4HA2 PAH PAPSS1 PHPT1 POLE3 PTDSS1 UGT2A1 UGT2B28
Column: CAM4-12-898-s003.xlsx-Sheet1-PHPT1
Caption: total of 41 KEGG metabolic pathways from the molecular signature database (MSigDB, http://www.gsea‐msigdb.org/gsea) (Table **S1**)  Table S1  Click here for additional data file

Genes (36): ACAT1 ACAT2 ACHE ACOX3 ACY3 ADH5 ADSS2 ALDH6A1 ALDH9A1 BLVRB BUD23 CYP2C18 EHHADH FMO4 GLA GLUL GOT1 GSTZ1 HADH HK1 HK2 IL4I1 IMPDH2 INPP4A MGST2 MTHFD1 MTMR1 NT5C1B PAPSS2 PLA2G6 POLR1D SHMT1 SMS SULT1A2 UGCG UXS1
Column: CAM4-12-898-s003.xlsx-Sheet1-PFKFB3
Caption: total of 41 KEGG metabolic pathways from the molecular signature database (MSigDB, http://www.gsea‐msigdb.org/gsea) (Table **S1**)  Table S1  Click here for additional data file

Genes (37): ACAA2 ACAT1 ACP1 ACSS1 ADH1C ALDH1A3 ALDH2 ALDH3A2 ALDH7A1 BDH1 CA8 CES2 CHST12 CKB CYP2C18 DEGS2 DGAT2 GCAT GNPNAT1 GPT HAO2 HK3 IL4I1 INPPL1 LAP3 LDHB NT5C3A PAFAH1B3 PLA2G2C PLA2G2E PLA2G3 PNPT1 PRDX6 PRPS2 PTGES2 TRMT11 UGT1A5
Column: CAM4-12-898-s003.xlsx-Sheet1-FCSK
Caption: total of 41 KEGG metabolic pathways from the molecular signature database (MSigDB, http://www.gsea‐msigdb.org/gsea) (Table **S1**)  Table S1  Click here for additional data file

Genes (37): ACADM ACP2 ADH1A ADH1B ADH4 ADSL AFMID AGK ALOX15B ARSA CA14 DGKZ ENOPH1 GALT GFPT1 GSTZ1 HADH HADHA HK1 LDHB LDHC MARS2 METTL2B MGST1 NANS NMRK1 NOS3 PHGDH PLA2G10 PLA2G2D PLA2G2E POLR2K SYNJ2 TAT UCKL1 UGT1A9 UROS
Column: CAM4-12-898-s003.xlsx-Sheet1-PFKFB2
Caption: total of 41 KEGG metabolic pathways from the molecular signature database (MSigDB, http://www.gsea‐msigdb.org/gsea) (Table **S1**)  Table S1  Click here for additional data file

Genes (38): ACP5 ACSM1 ADH5 ALDH3B1 ALDH7A1 ALOX15 BCO1 BHMT CYP2S1 DDC DHODH DMGDH ECHS1 ETNK1 G6PC2 GBA3 GLUD1 GPT2 HADHB HCCS HYI LDHD MGST3 MIF NME6 NOS2 NT5C1A OGDH PIP4K2B PLA2G10 PLA2G2A PLA2G3 SCLY SPHK1 TKFC UGDH UGT2B11 UPB1
Column: CAM4-12-898-s003.xlsx-Sheet1-MTMR1
Caption: total of 41 KEGG metabolic pathways from the molecular signature database (MSigDB, http://www.gsea‐msigdb.org/gsea) (Table **S1**)  Table S1  Click here for additional data file

Genes (38): ACO2 ADH1C ADH7 AGPAT3 AHCYL1 ALDH3B2 ALDH7A1 ALDH9A1 CA9 CYB5R3 DDO DGKE GLA GOT2 GSTA3 GSTO1 GUSB HADHA HAGHL HMGCL JMJD7-PLA2G4B MTMR2 NAA80 NOS1 PAFAH2 PLA2G12A PLA2G4A PLCD3 POLD3 POLR1D QPRT RDH10 SGPL1 SHMT2 TPH1 TPMT UGT2A1 UGT2B11
Column: CAM4-12-898-s003.xlsx-Sheet1-PFKFB1
Caption: total of 41 KEGG metabolic pathways from the molecular signature database (MSigDB, http://www.gsea‐msigdb.org/gsea) (Table **S1**)  Table S1  Click here for additional data file

Genes (36): ACOX1 ACSS1 ADH1A ADH4 ADSS1 AKR1B10 ALDH3A2 ALDH9A1 AOC3 AWAT2 CA1 CDO1 CYP26A1 CYP3A43 CYP4A22 DBH DGKD GANC GFPT1 GGT7 GOT2 GSTM1 GUSB HADHA IL4I1 NAMPT NAT1 NEU3 PIKFYVE PLA2G2A PLA2G6 PNPT1 POLR2L SRR TREH UGT2B10
Column: CAM4-12-898-s003.xlsx-Sheet1-AKR1B10
Caption: total of 41 KEGG metabolic pathways from the molecular signature database (MSigDB, http://www.gsea‐msigdb.org/gsea) (Table **S1**)  Table S1  Click here for additional data file

Genes (35): ACY3 ADH5 ADH6 ADH7 AGPAT4 ALDH3A2 AMY1A APIP CES5A DDC DPYS ECHS1 FCSK FTMT GGT5 GLS GLUL GPX7 GSTA5 IMPA1 LCT LDHB NME1-NME2 NT5C PCCB PCYT1A PLA2G2E PLA2G4A PLA2G4E PLA2G5 POLR2K PSAT1 SMPD4 UGT2B11 UGT2B7
Column: CAM4-12-898-s003.xlsx-Sheet1-FPGT
Caption: total of 41 KEGG metabolic pathways from the molecular signature database (MSigDB, http://www.gsea‐msigdb.org/gsea) (Table **S1**)  Table S1  Click here for additional data file

Genes (35): ACYP2 ADH6 AFMID AKR1B1 ALDH9A1 AMT AMY1B BHMT CYP2A13 CYP2C9 DGKH DPYD GAD1 GALK2 GOT1 GSTA4 GSTO1 HEMK1 HIBCH IMPA2 MAT2B METTL2B MGST2 NANP NMNAT3 P4HA1 PDE11A PLA2G10 PLA2G12B PLA2G1B PLA2G5 POLA2 SGMS1 UGT1A9 UGT2B4
Column: CAM4-12-898-s003.xlsx-Sheet1-KHK
Caption: total of 41 KEGG metabolic pathways from the molecular signature database (MSigDB, http://www.gsea‐msigdb.org/gsea) (Table **S1**)  Table S1  Click here for additional data file

Genes (33): ACER3 ACSL6 ADH1A ADH1B AMY1C AOC1 AWAT2 CYB5R1 CYP1A1 EHHADH G6PC1 GAD1 GAD2 GLDC GPX6 HAL JMJD7-PLA2G4B LCMT2 LDHAL6B MAT1A ME1 MGST1 MLYCD MMAB PIP5K1A PLA2G12B PLA2G2A PLA2G4B PNLIPRP2 PNP POLD3 UGT2A3 UPRT
Column: CAM4-12-898-s003.xlsx-Sheet1-FBP1
Caption: total of 41 KEGG metabolic pathways from the molecular signature database (MSigDB, http://www.gsea‐msigdb.org/gsea) (Table **S1**)  Table S1  Click here for additional data file

Genes (33): ACYP1 ADH1B ALDH1A3 ALDH3A2 ALDH7A1 AMY2A ASNS CANT1 CERK CHPT1 CYP1A2 CYP26C1 DLD FECH FMO1 FPGT GOT2 GSTA5 GSTM4 HADHA LCMT1 NMNAT2 PCCA PIP5K1B PLA2G2F PLA2G4A PLA2G4B PNLIPRP1 POLR2L TAT UGP2 UGT1A4 UROC1
Column: CAM4-12-898-s003.xlsx-Sheet1-MTMR2
Caption: total of 41 KEGG metabolic pathways from the molecular signature database (MSigDB, http://www.gsea‐msigdb.org/gsea) (Table **S1**)  Table S1  Click here for additional data file

Genes (33): ACSM3 ADH1C AGXT AHCYL1 AK1 ALDH7A1 ALDH9A1 CA13 CBS CYP1B1 CYP2C19 CYP3A7 FMO2 GAMT GGCT HEXB HMOX1 ISYNA1 LAP3 MBOAT1 MGST2 NME4 NT5E PGM1 PLA2G2C PLA2G5 PLA2G7 PNLIP SMPD2 SMS TRMT11 UGT1A1 UGT2B11
Column: CAM4-12-898-s003.xlsx-Sheet1-HK2
Caption: total of 41 KEGG metabolic pathways from the molecular signature database (MSigDB, http://www.gsea‐msigdb.org/gsea) (Table **S1**)  Table S1  Click here for additional data file

Genes (33): ADH4 AGMAT AHCYL2 AKR1B1 ALDH3A2 ALDH3B1 AOC1 ASMT CTH CYP2C8 DGAT1 ENPP7 GAD2 GLUL GSTM3 HEXA HMOX2 INPP5J LDHAL6B MGST1 MGST3 MTAP NADK NME1 NME1-NME2 PLA2G2D PLA2G2F PLA2G6 PSPH PTGS2 PYGB UGT1A1 UGT2B17
Column: CAM4-12-898-s003.xlsx-Sheet1-HK3
Caption: total of 41 KEGG metabolic pathways from the molecular signature database (MSigDB, http://www.gsea‐msigdb.org/gsea) (Table **S1**)  Table S1  Click here for additional data file

Genes (30): ACSM4 ADH4 AGXT AK2 ALDH7A1 B4GALT2 CTH CYP2B6 CYP2C9 DEGS1 ECHS1 FMO3 GLYCTK GOT1 GSTM2 HK2 INPP5K MAT2B ME2 MGST3 NIT2 NME2 NNMT PLA2G12B PLA2G2E PLPP1 PYGM SUCLG1 UGT1A3 UGT2B11
Column: CAM4-12-898-s003.xlsx-Sheet1-HK1
Caption: total of 41 KEGG metabolic pathways from the molecular signature database (MSigDB, http://www.gsea‐msigdb.org/gsea) (Table **S1**)  Table S1  Click here for additional data file

Genes (30): ADH5 AK4 ALDH3B2 ALDH9A1 DLD FTCD GAA GOT1 GSTA3 GSTM5 HK1 HMGCS2 LDHA LPL MAT2A MLYCD NME3 PLA2G10 PLA2G12A PLPP2 PPOX PTGS1 PYCR1 PYGL SARDH SGPP1 SYNJ1 UGT1A10 UGT2A3 UGT2B15
Column: CAM4-12-898-s003.xlsx-Sheet1-ALDOA
Caption: total of 41 KEGG metabolic pathways from the molecular signature database (MSigDB, http://www.gsea‐msigdb.org/gsea) (Table **S1**)  Table S1  Click here for additional data file

Genes (29): ADH5 ALDH1B1 ALDH4A1 ALDH9A1 AMDHD1 AMT ASS1 CYP2A13 CYP2C19 EHHADH FTH1 GSTA1 GSTM1 HK3 KMO LDHA LPCAT3 MARS1 MDH2 MTR NEU4 PFKP PLA2G2C PLA2G4B PLCD4 POLA2 POLR3C UGT1A8 UGT2A3
Column: CAM4-12-898-s003.xlsx-Sheet1-ALDOC
Caption: total of 41 KEGG metabolic pathways from the molecular signature database (MSigDB, http://www.gsea‐msigdb.org/gsea) (Table **S1**)  Table S1  Click here for additional data file

Genes (25): ALDH18A1 ALDH3A2 ASPA CAD CANT1 CBS CHDH CYP2C8 DGKQ DLAT GALT GLA GSTA2 HEMK1 HMGCS1 ITPKA PAFAH1B2 PLA2G2A PLA2G2F POLR3G SUCLA2 UGT1A4 UGT1A7 UGT2B10 UGT2B11
Column: CAM4-12-898-s003.xlsx-Sheet1-ALDOB
Caption: total of 41 KEGG metabolic pathways from the molecular signature database (MSigDB, http://www.gsea‐msigdb.org/gsea) (Table **S1**)  Table S1  Click here for additional data file

Genes (26): ACACB ACER1 ACSL5 ADH1A ALDH2 ALDH5A1 ALDH7A1 ALOX12 AMPD1 CBS CYP2C9 CYP3A7 ETNK2 GNE GSR ITPA ITPKB LCMT1 MAT1A MDH1 PLA2G2D POLR3F SAT1 UGT1A1 UGT2B7 WARS2
Column: CAM4-12-898-s003.xlsx-Sheet1-MTMR7
Caption: total of 41 KEGG metabolic pathways from the molecular signature database (MSigDB, http://www.gsea‐msigdb.org/gsea) (Table **S1**)  Table S1  Click here for additional data file

Genes (28): ADH1A AHCYL2 ALDH5A1 ALDH7A1 AMPD3 ASS1 CTH CYP2C9 DGKB EHHADH FMO5 GOT2 GSS GSTA4 HDC ITPK1 LPCAT2 MMUT NAGK NAGS NUDT2 PLA2G1B PLA2G4A PLPP1 UGT1A1 UGT1A3 UGT1A6 UROD
Column: CAM4-12-898-s003.xlsx-Sheet1-TSTA3
Caption: total of 41 KEGG metabolic pathways from the molecular signature database (MSigDB, http://www.gsea‐msigdb.org/gsea) (Table **S1**)  Table S1  Click here for additional data file

Genes (26): AMPD2 ASAH1 ASNS BDH2 CDIPT CHIT1 CTH CYP2C19 DAO DGKG EHHADH GPX7 GSTA4 LCMT2 OGDHL PC PIPOX PLA2G5 PLD1 PRIM1 RRM1 SUCLG2 UGT1A10 UGT1A3 UGT1A5 UGT2B4
Column: CAM4-12-898-s003.xlsx-Sheet1-AKR1B1
Caption: total of 41 KEGG metabolic pathways from the molecular signature database (MSigDB, http://www.gsea‐msigdb.org/gsea) (Table **S1**)  Table S1  Click here for additional data file

Genes (25): ACACA AKR1A1 AMD1 COX15 CYP26B1 CYP2A6 CYP2C19 DAO GCDH GLO1 GPX6 GSTM4 INPP4B MAT2A NME4 OXCT2 PLA2G12A PLA2G12B PLPP2 PPAT PRIM2 RRM2 TRMT11 UAP1 UGT1A8
Column: CAM4-12-898-s003.xlsx-Sheet1-SORD
Caption: total of 41 KEGG metabolic pathways from the molecular signature database (MSigDB, http://www.gsea‐msigdb.org/gsea) (Table **S1**)  Table S1  Click here for additional data file

Genes (24): ACSM2A ACSS3 ALDH7A1 ASPA CYP2A7 CYP2C19 CYP2C8 DGKA DHRS9 GCLC GOT1 GSTM4 GUCY2D HMBS LDHAL6B MAOB MPST NME5 PLA2G4B PLCE1 PLD2 RENBP SMPD1 UGT1A7
Column: CAM4-12-898-s003.xlsx-Sheet1-GMPPA
Caption: total of 41 KEGG metabolic pathways from the molecular signature database (MSigDB, http://www.gsea‐msigdb.org/gsea) (Table **S1**)  Table S1  Click here for additional data file

Genes (22): ACOX3 ACSM5 ALDH6A1 AOC1 B4GALT6 CHIA CP CYP2C8 DPYS GSTK1 GSTM3 LDHA LDHAL6A MAOA NME1 PLA2G1B PLPP3 POLD4 PTDSS2 TYRP1 UGT1A10 UGT1A6
Column: CAM4-12-898-s003.xlsx-Sheet1-PFKP
Caption: total of 41 KEGG metabolic pathways from the molecular signature database (MSigDB, http://www.gsea‐msigdb.org/gsea) (Table **S1**)  Table S1  Click here for additional data file

Genes (22): ACACB ACSL1 ATIC CBR1 CPS1 CYP2B6 DGAT1 DNMT3L DTYMK GPX5 GSTM3 INMT L2HGDH LIPC NPL PGM2L1 PIP5K1C PLA2G2F SPTLC2 TAT TYMP UGT2A3
Column: CAM4-12-898-s003.xlsx-Sheet1-GMPPB
Caption: total of 41 KEGG metabolic pathways from the molecular signature database (MSigDB, http://www.gsea‐msigdb.org/gsea) (Table **S1**)  Table S1  Click here for additional data file

Genes (19): ACAA1 ACACA AGL CTPS1 CYP2B6 DGKI DPYD GSTM2 MIF NME2 P4HA3 PCYT2 PIK3C3 SPTLC1 TDO2 TXNDC12 UGP2 UGT1A4 UGT1A8
Column: CAM4-12-898-s003.xlsx-Sheet1-Unnamed_36
Caption: total of 41 KEGG metabolic pathways from the molecular signature database (MSigDB, http://www.gsea‐msigdb.org/gsea) (Table **S1**)  Table S1  Click here for additional data file

Genes (20): ALDH1B1 CBR3 CDS1 CPT2 DGUOK EARS2 GALK2 GPX1 GSTM2 HAAO LCLAT1 NAA80 PIK3C2B PKLR POLA1 SMPD3 UGT1A5 UGT1A7 UGT2A3 UMPS
Column: CAM4-12-898-s003.xlsx-Sheet1-Unnamed_37
Caption: total of 41 KEGG metabolic pathways from the molecular signature database (MSigDB, http://www.gsea‐msigdb.org/gsea) (Table **S1**)  Table S1  Click here for additional data file

Genes (20): AGPAT3 AKR1B1 CPT1B CYP2U1 ENTPD8 GATM GFUS GPAT3 GPX2 KDSR KYNU PIK3C2G PNMT POLR3C SI UCK2 UGT1A4 UGT1A6 UGT2A3 UGT2B17
Column: CAM4-12-898-s003.xlsx-Sheet1-Unnamed_38
Caption: total of 41 KEGG metabolic pathways from the molecular signature database (MSigDB, http://www.gsea‐msigdb.org/gsea) (Table **S1**)  Table S1  Click here for additional data file

Genes (19): AADAT ACOX1 AGPAT4 ALDH1A1 ALDH2 CYP2A13 DCT GPX3 LDHAL6A MGLL NME3 PGM1 PIP4K2A PLA2G1B POLE2 TK1 UGT1A1 UGT2A1 UGT8
Column: CAM4-12-898-s003.xlsx-Sheet1-Unnamed_39
Caption: total of 41 KEGG metabolic pathways from the molecular signature database (MSigDB, http://www.gsea‐msigdb.org/gsea) (Table **S1**)  Table S1  Click here for additional data file

Genes (20): ASAH2 CMAS CYP3A7 ECI2 EPRS1 GBE1 GPAT4 IDH2 LCMT1 LTA4H OTC PGS1 PIK3C2A PKM POLD1 POLR3G RETSAT TK2 TPH2 UGT1A4
Column: CAM4-12-898-s003.xlsx-Sheet1-Unnamed_40
Caption: total of 41 KEGG metabolic pathways from the molecular signature database (MSigDB, http://www.gsea‐msigdb.org/gsea) (Table **S1**)  Table S1  Click here for additional data file

Genes (19): ACMSD ACOT12 ALDH9A1 ECI1 GPX4 LYPLA1 PGM3 POLD2 POLR3F PRODH2 PTEN PTGES RDH12 TPO UGT1A1 UGT1A3 UGT1A9 UGT2B15 UPP1
Column: CAM4-12-898-s003.xlsx-Sheet1-Unnamed_41
Caption: total of 41 KEGG metabolic pathways from the molecular signature database (MSigDB, http://www.gsea‐msigdb.org/gsea) (Table **S1**)  Table S1  Click here for additional data file

Paper: PMC9844627 (part 1 of 2)
